Paper: PMC12056963
Source: Rummagene, which extracts columns of genes from supplementary tables. Genes are given as human symbols even where the study used another organism, and not in the table's order.

Column: main.nxml-Table_1-Symbol
Genes (12): AQP4, DMBX1, GFAP, GRIN1, LHX2, NRN1, PTGDS, ROBO3, SHOX2, SLC4A10, SLC6A1, TNC
